Paper: PMC10926828
Gene lists read by software from the paper's tables and supplementary files (Rummagene). Names were converted to human gene symbols, whatever the organism studied; row order is not kept.

Column: JAH3-13-e031665-s001.pdf-0-Gene
Genes (7): IL18, TNF, RPL37A, IL37, CCL2, CD68, IL6R

Column: JAH3-13-e031665-s001.pdf-12-Unnamed_0
Genes (14): TSLP, AXIN1, VEGFD, SLAMF7, FGF19, CCL3, IL36R, IL27, SULT1A1, LEP, GLO1, AMBP, IKBKG, TNFRSF13B

Column: JAH3-13-e031665-s002.xlsx-Sequenced_gene_regions-Table_S2_List_of_24_genes_sequenced_and_known_clonal_hematopoiesis_hotspots
Genes (24): ASXL1, FGFR2, GNB1, MYD88, BRAF, BRCC3, TP53, PTEN, DNMT3A, KRAS, SF3B1, U2AF1, CBL, IDH2, SRSF2, GNAS, JAK2, FGFR3, NRAS, PIK3CA, STAT3, TET2, HRAS, PTPN11

Column: JAH3-13-e031665-s002.xlsx-Variant_characteristics-Unnamed_1
Genes (11): CBL, NRAS, SF3B1, TET2, JAK2, ASXL1, IDH2, PTEN, GNAS, DNMT3A, TP53
